Gene lists read by software from the paper's tables and supplementary files (Rummagene). Names were converted to human gene symbols, whatever the organism studied; row order is not kept.

Genes (121): SMAD5, JUN, NKX2-3, PDX1, CTNNB1, KDM3A, NUPR1, SIRT2, NR1I3, NR1H4, MYC, SIRT1, SMAD7, NFYB, FANK1, ALDH7A1, KAT2B, SIN3A, NR4A1, SPI1, CEBPD, FOSL1, NFE2L2, FOXO1, ERG, NR5A2, USF2, MED1, JUNB, FOS, RXRB, KLF2, ATF4, SMAD4, PPARGC1B, GLI1, NRIP1, MLXIPL, ARNT, RORA, GTF2B, SMARCB1, IFI16, ESRRA, SOX10, CEBPB, MZF1, MED30, PPARD, NR3C2, NFKBIA, EPAS1, THRB, RCOR1, EP300, SLC2A4RG, HTT, DNMT3L, KLF15, NCOA6, PAX3, ATF6, MEF2A, ESR1, NR1H2, RXRA, HMGA1, PPARG, HNF4A, WT1, MITF, NR3C1, CEBPA, STAT6, EGR1, STAT3, NRF1, DEK, SP1, CEBPE, EGR2, AHR, ETS1, HOXD10, LMO4, FOXO4, TP53, PGR, MRTFA, SMARCA4, CBFB, ETS2, STAT4, CREB1, NFYA, HNRNPD, TFAM, CLOCK, NKX2-1, NCOR1, HNF1A, NR1H3, HIF1A, MYOD1, SREBF2, PPARA, NR1I2, MED13, MECOM, HOXA10, SREBF1, PPARGC1A, POU2F1, ING2, VHL, TAF6, HOXA7, FOXA2, MTPN, SP3, OSR2
Column: 12263_2015_470_MOESM2_ESM.docx-0-Transcription_factor
Caption: Supplementary material 2 (DOCX 23 kb)

Genes (98): SIRT2, TSC22D1, NFYA, LMO4, RFXANK, FBXW7, NR1I2, BORCS8-MEF2B, FOXO4, NR4A1, FANK1, CDKN2A, FOXK2, TP53, THRA, CYLD, PRDM16, PPARGC1A, NR3C2, KDM3A, FOXO1, HDAC6, HDAC9, ESR1, MECOM, NR0B2, ESRRA, THRB, MYF6, NR5A2, MEF2D, MTPN, MEF2A, SMAD4, USF2, RORC, SREBF2, HLTF, CREB1, MED30, SLC2A4RG, NCOR1, NR1H2, NR1H3, MSX2, JUNB, DACH1, SRF, PPARA, TAF6, HTT, SP1, MYOD1, RXRB, RING1, RORA, SMAD7, DLX1, EGR1, SMAD6, TEAD4, NCOA6, KLF15, HNF4A, RXRA, PPARD, ING2, PPARG, HIF1A, AATF, NKX2-1, GLI1, VAV1, SMAD3, OSR2, CEBPA, WT1, BRCA2, HOXA10, JDP2, PPARGC1B, MLX, FOS, STAT4, DNMT3L, MYBBP1A, NRIP1, MLXIPL, SMARCB1, MAGED1, MED1, SREBF1, MED13, PIAS1, EPAS1, TAF4B, MEF2C, MYC
Column: 12263_2015_470_MOESM10_ESM.xlsx-IPA_HFDvsLFD_5d-Unnamed_1
Caption: Supplementary material 10 (XLSX 39 kb)

Genes (111): ARNT, KAT2B, HOXA7, KLF2, CEBPE, SREBF1, NCOR1, NFE2L2, ETS2, MRTFA, HOXD10, SREBF2, CREB1, STAT3, MTPN, FOXA2, FOXO4, SIRT2, SMAD4, NCOA6, NFKBIA, PPARA, JUNB, STAT4, HTT, SIN3A, PPARGC1B, POU2F1, SPI1, HNF1A, PPARGC1A, SMAD7, EPAS1, AHR, ATF4, FOSL1, WT1, RXRA, SP3, GTF2B, MZF1, PPARG, MED30, PAX3, SMARCA4, HIF1A, WWTR1, VHL, NUPR1, PGR, JUN, PDX1, ESRRA, NR1H3, FOXO1, MRTFB, NR3C1, PPARD, EGR1, EP300, MAFG, HNF4A, NR1I2, KDM3A, SMAD5, MED1, CEBPA, NRIP1, MYC, NR4A1, FOS, MYOD1, CBFB, CLOCK, RFXANK, SP1, NRF1, USF2, SIRT1, CEBPD, STAT6, MED13, MITF, HNRNPD, KHDRBS1, KLF15, ETS1, THRB, HOXA10, DEK, EGR2, NR3C2, ERG, NFYB, TFAM, KEAP1, NFYA, MLX, ATF6, SOX10, NR1H2, CTNNB1, RORA, NKX2-3, NR1I3, CEBPB, RCOR1, TP53, MLXIPL, IFI16, MEF2A
Column: 12263_2015_470_MOESM10_ESM.xlsx-IPA_HFDvsLFD_12w-Unnamed_1
Caption: Supplementary material 10 (XLSX 39 kb)

Paper: PMC4446272
